Gene lists read by software from the paper's tables and supplementary files (Rummagene). Names were converted to human gene symbols, whatever the organism studied; row order is not kept.

Genes (99): PTGS2 POSTN TSPAN1 IFITM2 TM4SF5 MUC1 FAM151A FMO5 C1S ADM CRIP1 CSF3R C4BPB MT1M PDPN PYGL NELL2 NAMPT FMO1 SLC5A9 SLC28A2 SLC13A2 GBP1 RGS13 NOS2 MMP2 MMP1 GIPC2 ABCC2 C1QB ALDOC CLEC7A CCL4 SLC39A5 HMGCS2 CD55 CR2 LYZ PLAU CDHR1 NCF2 MMP12 TREH SRGN CLCA4 SLC10A2 ITLN1 IFI27 ANPEP PDZK1 G6PC1 ASPA GUCA2B EHF TUBAL3 DMBT1 GBP4 S100A9 MT1F DUOX2 IGSF6 OLFM4 SLC6A4 GBP5 IGSF9 RGS5 CUBN PMP22 DHRS11 PDZK1IP1 SLC17A8 MNDA C17orf78 FOLH1 PIGR DNASE1 CHAD ANKRD22 CASP5 CLEC4E MMP3 CTSK S100A11 FCER1G IFITM3 MT1H AMN CYP2C18 VWF CYP2J2 ZG16 ZG16B SLAMF7 PAQR5 SLC27A2 NNMT SLC15A1 GPX2 CHI3L1
Column: Table3.xlsx-RF-S100A8

Genes (55): IGSF9 IFI27 DPEP1 S100A11 GUCA2B RGS5 CTSK LUM ZG16B FOLH1 RGS13 PDZK1IP1 SLC15A1 PDPN SLC5A9 MT1M PRAP1 ANKRD22 DMBT1 CD55 MUC1 PIGR NAMPT MNDA NNMT POSTN HMGCS2 NTS PLAU CHI3L1 PTGS2 FGR ASPA CDHR5 DNASE1 IGSF6 S100A8 SLC17A8 FCER1G DHRS11 PMP22 CSF3R TUBAL3 ADM C1QB TSPAN1 TREH CASP5 SLAMF7 SLC13A2 CLCA4 GBP5 SLC27A2 SLC39A5 MMP2
Column: Table3.xlsx-LASSO-CRIP1

Genes (27): SLC10A2 FOLH1 CSF3R C1QB S100A9 PTGS2 IGSF6 MUC1 NAMPT SLC17A8 RGS13 ADM CHI3L1 GBP5 CRIP1 MMP3 SLC27A2 PDZK1IP1 ENTPD5 LYZ CYP2C18 IFITM3 GBP1 HMGCS2 HBB G6PC1 DUOX2
Column: Table3.xlsx-SVM-RFE-S100A8

Genes (120): DNASE1 ASPA SLC5A9 ANKRD22 SLC15A1 CRIP1 C1QB POSTN GBP4 FMO5 CHI3L1 CTSK NCF2 PIGR MMP1 IGSF9 VWF DCN CASP5 G6PC1 SLC27A2 TREH LYZ SLC6A4 CYP2C18 TUBAL3 MMP3 ITLN1 FOLH1 IFITM3 TSPAN1 TM4SF5 CHAD SLAMF7 MT1H SLC28A1 C17orf78 MNDA GIPC2 PLAU SLC28A2 GUCA2A CLEC4E EHF SFRP5 CYP2J2 RGS5 DMBT1 CD55 FGR OAT OLFM4 CLRN3 MT1F DUOX2 IFITM2 LUM C1S CLEC7A CDHR1 GPX2 ZG16B ACE S100A11 FMO1 SLC13A2 NNMT MYO1A MUC1 RGS13 IGSF6 PMP22 CUBN NAMPT ALDOC GUCA2B S100A9 CCL4 MMP12 PTGS2 ZG16 AMN NELL2 CLCA4 PDZK1 SLC39A5 HMGCS2 SLC5A11 NTS PDPN CDHR5 PAQR5 SRGN GBP5 GPR15LG S100A8 FAM151A ADM IFI27 PDZK1IP1 NAALADL1 CES2 HSD17B2 PYGL SLC10A2 GBP1 PRAP1 SLC17A8 CR2 MMP2 FCER1G ABCC2 NOS2 C4BPB DHRS11 DPEP1 MT1M ANPEP CHP2 CSF3R
Column: Table1.xlsx-Sheet1-id

Paper: PMC10076664
